Gene lists read by software from the paper's tables and supplementary files (Rummagene). Names were converted to human gene symbols, whatever the organism studied; row order is not kept.

Genes (7): ALDH1A1, CD24, CD36, CD44, KLF4, MYC, PROM1
Column: main.nxml--Primer
Caption: For the primers used in the study below, please see **Table 1**  Primer sets used in this studyCD133CD24CD36CD44MYCKLF4ALDH1A1PRKD-1

Paper: PMC10160801
